Gene lists read by software from the paper's tables and supplementary files (Rummagene). Names were converted to human gene symbols, whatever the organism studied; row order is not kept.

Genes (830): ABCD4 ACAP1 ACTA2 ACTG1 ADD3 ADGRE5 ADPRS ADSS2 AHSA1 AKIRIN2 AKR1A1 AKR7A2 AKTIP ALAS1 ALDOA ALOX5AP ANAPC11 ANKRD10 ANKRD37 ANXA2 ANXA6 APEX1 APRT AQP3 ARF1 ARF6 ARGLU1 ARHGDIB ARHGEF1 ARID5B ARL6IP1 ARPC5L ASAH1 ATF3 ATOX1 ATP1B3 ATP5F1E ATP5MC1 ATP5MC3 ATP6AP1 ATP6V0C ATP6V0E1 AZIN1 B2M BAG3 BAX BAZ1A BCAP31 BCL3 BCLAF1 BIRC3 BRK1 BST2 BTG1 BTG3 BUD23 C1QBP CACYBP CALM1 CALM2 CANX CAPG CAPN1 CAPZA1 CARD16 CASP1 CASP4 CBX3 CCDC117 CCDC124 CCL4 CCL5 CCN1 CCND2 CCPG1 CCR4 CCR6 CCR8 CCT2 CCT3 CCT4 CCT5 CCT6A CCT7 CCT8 CD164 CD2 CD24 CD27 CD28 CD2BP2 CD3D CD4 CD48 CD52 CD55 CD6 CD63 CD7 CD74 CD79B CD82 CD83 CD9 CDC42 CDK2AP2 CDKN1A CDKN1B CDKN2A CEMIP2 CFLAR CHCHD10 CHCHD2 CHMP2A CHMP5 CHORDC1 CHST11 CISD3 CLDN3 CLEC2D CLIC1 CLK1 CLTB CLU CMPK1 CMTM3 CMTM6 CNIH1 CNP COMMD5 COPS6 CORO1A CORO1B COTL1 COX17 COX5A COX7C CPNE1 CRADD CREM CRIP1 CSF1 CSK CSNK2B CST3 CSTB CTLA4 CTNNB1 CTSA CTSC CTSD CWC15 CXCR3 CXCR4 CXCR6 CYBA CYBC1 CYC1 CYTIP DBP DCTN3 DDOST DDT DDX5 DECR1 DEDD2 DEF6 DENND1C DENND2D DHPS DIMT1 DNAJA1 DNAJA4 DNAJB1 DNAJB4 DNAJB6 DNAJC15 DNTTIP2 DOK2 DPY30 DSTN DUSP1 DUSP16 DUSP2 EEF1A1 EEF1G EFHD2 EGLN1 EIF1AX EIF2AK2 EIF3L EIF4E EMC6 EMD EML4 EMP3 ENSA ENTPD1 ENY2 EPCAM EPSTI1 ERGIC3 ERP44 ETFA ETS1 ETV7 EVI2A EVL FABP5 FAM107B FAM162A FAM177A1 FAM50A FANK1 FBXL5 FCMR FERMT3 FKBP1A FKBP2 FKBP4 FKBP8 FLI1 FLNA FLT3LG FMNL1 FNBP1 FOXP1 FOXP3 FRMD4B FTH1 FUNDC2 FXYD5 FYN GABARAPL1 GABPB1 GADD45A GADD45B GAPDH GATA3 GBF1 GBP2 GBP3 GBP5 GCNT1 GDI2 GEM GMFG GNAI2 GNAS GNB2 GNG5 GOLPH3 GPN1 GPSM3 GPX1 GPX4 GPX7 GRAMD1A GSDMD GSPT1 GSTP1 GYG1 GZMM H2AC6 H2AJ H2AZ2 H3-3A H4C3 HCST HERC5 HLA-A HLA-B HLA-C HLA-DPA1 HLA-DPB1 HLA-DQA1 HLA-DQA2 HLA-DQB1 HLA-DRA HLA-DRB1 HLA-DRB5 HLA-E HLA-F HMGB2 HMOX1 HNRNPAB HP HSP90AA1 HSP90AB1 HSP90B1 HSPA1A HSPA1B HSPA4 HSPA5 HSPA6 HSPA8 HSPB1 HSPD1 HSPE1 HSPH1 HTATIP2 ICAM2 ICAM3 ICOS ID2 ID3 IDH3G IDI1 IDS IER3 IER5 IFI27 IFI35 IFI44 IFI44L IFI6 IFITM1 IFITM3 IGF2 IGFBP2 IKZF2 IKZF4 IL12RB2 IL18R1 IL1R2 IL2RB IL7R IMPDH2 INPP5F INSIG1 IRF2 IRF7 IRF9 ISCA1 ISG15 ISG20 ITGAE ITGB1 ITM2A IVNS1ABP JAZF1 JMJD6 JPT1 JUN JUND KHDRBS1 KLF6 KLHL28 KLRB1 KRT10 KRT18 KRT19 KRT7 KRT8 KTN1 LAG3 LAIR2 LAMP1 LAPTM4A LAPTM4B LAT LAYN LCK LCP2 LDHB LDLRAD4 LEPROTL1 LETMD1 LGALS1 LGALS3 LGALS3BP LITAF LNPEP LRIF1 LRRFIP2 LSP1 LTA LY6E MAGEH1 MALSU1 MAP3K8 MARCKSL1 MARK3 MAT2A MBTPS1 MCL1 MDH2 MDK MEAF6 MED28 MFAP1 MGMT MGP MIF MIIP MINPP1 MKNK2 MLF2 MLLT10 MMP7 MOB3A MOB4 MORF4L1 MRFAP1 MRPL11 MRPL18 MRPL51 MRPL54 MRPS15 MRPS16 MRPS26 MRPS34 MT-ATP6 MT-CO1 MT-CO2 MT-CO3 MT-CYB MT-ND1 MT-ND2 MT-ND3 MT-ND4 MT-ND4L MT-ND5 MT1E MT1F MT1G MT1H MT1X MT2A MTCH2 MVP MX1 MX2 MYL12A MYL6 MYO1F MZT2A MZT2B NAGK NASP NBDY NBEAL2 NCF4 NCOR2 NDUFA11 NDUFA13 NDUFA3 NDUFAB1 NDUFB1 NDUFB9 NDUFC1 NDUFC2 NDUFS3 NDUFS7 NDUFV2 NEDD8 NFE2L2 NFIC NFU1 NFX1 NHP2 NIBAN1 NIT2 NKG7 NKTR NME2 NOP53 NPC2 NQO2 NR3C1 NR4A2 NSMCE3 NUBP2 NUDC NUDT21 OAS1 OAS3 OASL OAZ1 OCIAD1 ODC1 OGT ORMDL3 OS9 OXNAD1 P2RY10 P4HB PABPC1 PABPC4 PAFAH1B3 PARP1 PARP9 PCBD1 PCBP1 PCBP2 PDCD4 PDE4A PDE4D PDIA3 PDIA4 PDIA6 PDLIM2 PELI1 PFKFB3 PGK1 PHB1 PHB2 PHF11 PHTF2 PIK3R1 PIM1 PIM2 PIM3 PKM PKN1 PLAAT4 PLIN2 PNRC1 PNRC2 POLR2A POLR2L PPDPF PPIA PPID PPM1K PPP1CC PPP1R10 PPP1R15A PPP1R18 PPP1R2 PPP2CA PPP4C PRDM1 PRDX1 PRDX4 PRDX6 PRNP PRR13 PSMA1 PSMB3 PSMB5 PSMB8 PSMB9 PTGES3 PTK2B PTMA PTMS PTP4A2 PTP4A3 PTPN7 PTPRC PTPRCAP PUF60 PYHIN1 PYURF R3HDM4 RAB14 RAB27A RAB33A RAB5IF RAC1 RAD23B RALA RALGDS RANBP2 RAP1A RARRES1 RASAL3 RBBP6 RBKS RBM4 RBPJ RELB RFTN1 RGCC RGS10 RGS2 RHBDD2 RHOH RNASEK RNF11 RNF145 RNF187 RNF213 RNF5 RNF7 RNFT1 RORA RPL10 RPL13A RPL15 RPL17 RPL22 RPL23 RPL23A RPL26 RPL27A RPL34 RPL36 RPL36A RPL37 RPL37A RPL38 RPL39 RPL41 RPL7 RPL7A RPL8 RPLP0 RPLP1 RPLP2 RPN1 RPS10 RPS15A RPS16 RPS17 RPS19 RPS2 RPS20 RPS21 RPS26 RPS27 RPS27A RPS28 RPS29 RPS3A RPS4X RPS5 RPS6 RPS6KB1 RPS8 RPSA RPUSD3 RTF1 RTKN2 S100A10 S100A11 S100A4 S100A6 S100A9 SAMD9 SAMD9L SAMHD1 SAT1 SCGB2A1 SDC4 SDHB SEC13 SEC31A SELENOK SELENOP SELL SERBP1 SERPINB1 SERPINH1 SERTAD1 SFI1 SFPQ SH2D1A SH3BGRL3 SH3BP1 SHFL SHISA5 SHMT2 SIRAL2 SIRPG SIT1 SKA2 SKAP1 SKIL SKP1 SLA SLA2 SLAMF1 SLBP SLC16A3 SLC20A1 SLC25A6 SLC38A2 SLC75A1 SLC7A5 SLFN5 SLPI SMARCA5 SMCHD1 SMDT1 SMIM12 SMS SNAP47 SNRNP70 SNRPD3 SNRPN SNX2 SNX3 SOCS1 SOCS3 SOD1 SOD2 SON SP100 SPATS2L SPINT2 SPN SPOCK2 SPP1 SRSF10 SRSF2 SRSF3 SRSF9 SSR3 SSR4 SSRP1 SSU72 ST13 ST6GAL1 STAT1 STAT5A STIP1 STK17A STK17B STMN1 STOM STUB1 SUMO2 SUMO3 SYNE2 SYNGR2 SYTL3 TACSTD2 TAF7 TAGAP TAGLN2 TAP1 TBC1D10C TBC1D4 TCP1 TGIF1 TGOLN2 THAP7 TIFA TIGIT TIMCC TIMP1 TIPARP TLE5 TLK1 TM4SF1 TMA7 TMBIM4 TMBIM6 TMED9 TMEM147 TMEM167A TMEM219 TMEM248 TMEM35B TMF1 TMSB10 TMSB4X TMX1 TNFRSF4 TNFSF14 TOMM7 TPI1 TPM4 TPP1 TRAF1 TRAF3IP3 TRIM22 TRIM26 TRIR TSC22D3 TSC22D4 TUBA4A TUFM TXN TXNIP TXNL4A TYMP UBA52 UBB UBC UBE2B UBE2D1 UBE2I UBE2L3 UBE2L6 UBE2V1 UBL5 UCP2 UGCG UGP2 UQCR11 UQCRC1 UQCRC2 UQCRQ USP15 USP16 USP18 USP8 VIM VOPP1 VPS16 WASF2 WFDC2 WHRN WIPI2 WSB1 WTAP XAF1 XBP1 YBEY YBX1 YEATS2 YIPF5 YPEL3 YPEL5 YWHAB YWHAE YWHAH YWHAZ ZAP70 ZBTB32 ZC3H12A ZDHHC12 ZFAND2A ZFP36L1 ZFP36L2 ZNF706 ZNRF1
Column: Table1.xlsx-Table_S12-Supplementary_table_12_DEGs_for_4_CD4_T_cells_clusters

Genes (40): BATF CD300A CD38 CD44 CD69 CX3CR1 EOMES FAS FASLG FCGR3A FGFBP2 FOS FOSB HOPX ID2 ID3 IRF4 JUN JUNB JUND KLRB1 KLRD1 KLRF1 KLRG1 KLRK1 NKG7 NR4A1 NR4A2 NR4A3 PBX3 PRDM1 RUNX3 STAT1 STAT2 STAT4 STAT5A STAT6 TBX21 ZEB2 ZNF683
Column: Table1.xlsx-Table_S13-Supplementary_table_13_T_cells_function_pathway

Genes (14): BTLA CD160 CD244 CTLA4 ENTPD1 HAVCR2 LAG3 LAIR1 LAYN LILRB1 PDCD1 TIGIT TOX VSIR
Column: Table1.xlsx-Table_S13-Unnamed_1

Genes (12): CD2 CD247 CD28 CD3D CD3E CD3G CD8A ICAM1 ITGAL ITGB2 PTPRC THY1
Column: Table1.xlsx-Table_S13-Unnamed_2

Genes (47): ADORA2A BTLA BTNL2 CD160 CD200 CD200R1 CD244 CD27 CD274 CD276 CD28 CD40 CD40LG CD44 CD48 CD70 CD80 CD86 CTLA4 HAVCR2 HHLA2 ICOS ICOSLG IDO1 IDO2 KIR3DL1 LAG3 LAIR1 LGALS9 NRP1 PDCD1 PDCD1LG2 TIGIT TMIGD2 TNFRSF14 TNFRSF18 TNFRSF25 TNFRSF4 TNFRSF8 TNFRSF9 TNFSF14 TNFSF15 TNFSF18 TNFSF4 TNFSF9 VSIR VTCN1
Column: Table1.xlsx-Table_S13-Unnamed_3

Genes (10): BTLA CD160 CD244 CD274 CTLA4 HAVCR2 LAG3 LAIR1 TIGIT VSIR
Column: Table1.xlsx-Table_S13-Unnamed_4

Genes (305): ABL1 ACTB ACTL6A ACTL6B ADA ADAM17 ADAM8 AIRE AMBRA1 ANXA1 AP3B1 AP3D1 ARID1A ARID1B ARID2 ARMC5 ASCL2 ATF2 ATG5 ATP7A B2M BAD BATF BCL11B BCL2 BCL3 BCL6 BMI1 BMP4 BRAF BRD7 BTN2A2 CAMK4 CARD11 CBFB CCL19 CCR2 CCR6 CCR7 CCR9 CD1D CD2 CD27 CD28 CD3D CD3E CD3G CD4 CD46 CD74 CD80 CD83 CD86 CD8A CDK6 CHD7 CLEC4D CLEC4E CLEC4G CLPTM1 CR1 CRTAM CTLA4 CTNNB1 CTSL CYP26B1 DLL4 DNAJA3 DOCK2 DROSHA DTX1 DUSP10 EGR1 EGR3 ENTPD7 EOMES ERBB2 FADD FANCA FANCD2 FCER1G FGL2 FOSL2 FOXJ1 FOXN1 FOXO3 FOXP1 FOXP3 FUT7 FZD5 FZD7 FZD8 GATA3 GBA1 GLI2 GLI3 GPHRA GPHRB GPR18 GPR183 HLA-DOA HLA-DRA HLA-DRB1 HLA-G HLX HMGB1 IFNA2 IFNB1 IFNG IFNL1 IHH IKZF3 IL12B IL12RB1 IL15 IL18 IL18R1 IL1A IL1B IL2 IL21 IL23A IL23R IL27 IL2RA IL2RG IL36B IL36R IL4 IL4I1 IL4R IL6 IL6R IL7 IL7R IRF1 IRF4 ITK ITPKB JAG2 JAK1 JAK3 JMJD6 JUNB KAT2A KAT5 KDELR1 KIT KLHL25 KLRC1 KMT2A LAG3 LCK LEF1 LEP LEPR LFNG LGALS9 LIG4 LILRB2 LILRB4 LIPA LMBR1L LOXL3 LY9 MAFB MALT1 MDK MEN1 METTL3 MR1 MTOR MYB NCAPH2 NCKAP1L NFKBID NFKBIZ NHEJ1 NKAP NKX2-3 NLRP3 NRARP PATZ1 PBRM1 PCK1 PHF10 PIK3CD PIK3R1 PIK3R2 PIK3R3 PIK3R6 PKNOX1 PLA2G2D PNP PPP3CB PRDM1 PRDX2 PRELID1 PREX1 PRKCZ PRKDC PRR7 PSG9 PSMB11 PTGER4 PTPN2 PTPN22 PTPRC RABL3 RAG1 RAG2 RARA RASGRP1 RC3H1 RC3H2 RELB RHOA RHOH RIPK2 RIPK3 RORA RORC RPL22 RPS6 RSAD2 RUNX1 RUNX2 RUNX3 SART1 SASH3 SEMA4A SH3RF1 SHB SHH SLAMF6 SLC46A2 SLC4A2 SMAD7 SMARCA2 SMARCA4 SMARCB1 SMARCC1 SMARCC2 SMARCD1 SMARCD2 SMARCD3 SMARCE1 SOCS1 SOCS3 SOCS5 SOD1 SOS1 SOS2 SOX12 SOX13 SOX4 SP3 SPI1 SPINK5 SPN SRF STAT3 STAT4 STAT5B STAT6 STK11 SYK TBX21 TCF7 TCIRG1 TESPA1 TGFB1 TGFBR2 THEMIS TMEM131L TMEM98 TNFRSF9 TNFSF18 TNFSF4 TNFSF8 TNFSF9 TOX TP53 TRAF3IP2 TSC1 USP44 VAV1 VNN1 VSIR WNT1 WNT10B WNT4 XBP1 ZAP70 ZBTB1 ZBTB16 ZBTB7B ZC3H12A ZC3H8 ZEB1 ZFP36L1 ZFP36L2 ZFPM1 ZMIZ1 ZNF683
Column: Table1.xlsx-Table_S13-Unnamed_5

Genes (13): CCL2 CCR2 CD99 CD99L2 CRK CRKL F11R FADD ICAM1 IL27RA ITGAL RIPK3 XG
Column: Table1.xlsx-Table_S13-Unnamed_6

Genes (778): ABCC8 ABCD1 ABCD2 ABL1 ACE2 ACKR1 ACOD1 ACP5 ADAM17 ADAM8 ADAMTS3 ADCY7 ADCYAP1 ADGRG1 ADIPOQ ADORA2B ADRA2A AFAP1L2 AGER AGPAT1 AGPAT2 AGT AIF1 AIM2 AIRE AKAP12 AKAP8 AKIRIN2 ALOX15B ALOX5 ANGPT1 ANXA1 ANXA4 APOA1 APOA2 APOD APP APPL1 APPL2 ARFGEF2 ARG1 ARG2 ARHGEF2 ARID5A ARNT ARRB1 ARRB2 ARRDC4 ASB1 ATF2 ATF4 ATG12 ATG5 ATP2B1 ATP6AP2 AXL AZU1 B2M BANF1 BANK1 BAP1 BATF BCL10 BCL3 BCL6 BCL6B BMPR1A BPI BRCA1 BST2 BTK BTN1A1 BTN2A1 BTN2A2 BTN3A1 BTN3A2 BTN3A3 BTNL2 BTNL3 BTNL8 BTNL9 C1QBP C1QTNF3 C1QTNF4 C3 C3AR1 C5 C5AR1 C5AR2 CACTIN CADM1 CAMK4 CAPN2 CARD11 CARD16 CARD18 CARD8 CARD9 CASP1 CASP3 CASP8 CCBE1 CCDC88B CCL1 CCL19 CCL3 CCN4 CCR2 CCR7 CD14 CD160 CD2 CD200 CD200R1 CD226 CD24 CD244 CD274 CD276 CD28 CD2AP CD33 CD34 CD36 CD3E CD4 CD40 CD40LG CD46 CD47 CD55 CD58 CD6 CD74 CD80 CD81 CD83 CD84 CD86 CD96 CDH3 CEACAM1 CEACAM20 CEBPB CEBPG CGAS CHI3L1 CHIA CHID1 CHRNA7 CHUK CIDEA CLC CLEC4A CLEC4E CLEC5A CLEC6A CLEC7A CLEC9A CLNK CLU CMA1 CMKLR1 COL3A1 CPTP CR1 CRLF2 CRP CRTAM CRYBA1 CSF1R CSF2 CSK CUEDC2 CUL3 CX3CL1 CX3CR1 CXCL17 CXCL6 CYBA CYBB CYLD CYP1B1 CYRIB DDIT3 DDT DDX1 DDX21 DDX3X DDX56 DEFA5 DEFB114 DEFB124 DENND1B DHX33 DHX36 DHX58 DHX9 DICER1 DLL1 DRD2 DTX4 EBI3 EGR1 EIF2AK2 EIF2AK3 ELANE ELF1 ELF4 EOLA1 EPHA2 EPHB2 EPX ERBIN EREG ERMAP EXTL3 EZH2 EZR F11R F2 F2R F2RL1 F3 FADD FCER1G FCGR2B FCGR3A FCN1 FERMT1 FFAR1 FFAR2 FFAR3 FFAR4 FGR FLOT1 FLT4 FN1 FOXJ1 FOXP1 FOXP3 FRMD8 FURIN FXR1 FZD5 G3BP1 GAPDH GARIN5A GAS6 GATA3 GATA4 GATA6 GBA1 GBP1 GBP5 GBP7 GDF2 GHRL GHSR GIT1 GJA8 GLMN GPAM GPATCH3 GPNMB GPR18 GPRC5B GPSM3 GSDMD GSTP1 HAVCR2 HDAC2 HDAC7 HDAC9 HEG1 HFE HGF HHLA2 HIC2 HIF1A HILPDA HK1 HLA-A HLA-B HLA-DPA1 HLA-DPB1 HLA-DRB1 HLA-E HLA-F HLA-G HMGB1 HMGB2 HMHB1 HMOX1 HOMER2 HOMER3 HPSE HRAS HSP90AA1 HSP90AB1 HSPA1A HSPA1B HSPB1 HSPD1 HTR2B HYAL2 ICOSLG IDO1 IFI16 IFIH1 IFNA2 IFNB1 IFNG IFNGR1 IFNL1 IFT54 IGF1 IGF2BP1 IGF2BP2 IGF2BP3 IKBKE IL10 IL12A IL12B IL12RB1 IL12RB2 IL13 IL15 IL16 IL17A IL17B IL17D IL17F IL17RA IL17RC IL18 IL18R1 IL1A IL1B IL1R1 IL1R2 IL1RAP IL2 IL20RB IL21 IL23A IL23R IL26 IL27 IL27RA IL33 IL33R IL36A IL36R IL36RN IL37 IL4 IL4R IL5RA IL6 IL6R IL6ST IL7 IL9 ILRUN INAVA INHA INHBA INHBB INPP5D INS IQGAP1 IRAK1 IRAK3 IRF1 IRF3 IRF4 IRF5 IRF7 IRF8 IRGM ISG15 ISL1 ITCH ITGAV ITGB6 ITGB8 ITK JAK2 JAK3 JPH4 KAT2A KAT5 KIR2DL4 KIT KLF2 KLF4 KLHL22 KLRC4-KLRK1 KLRF2 KLRK1 KPNA6 LACC1 LAG3 LAMTOR5 LAPTM4B LAPTM5 LBP LEF1 LEP LGALS9 LGALS9B LGALS9C LGR4 LILRA2 LILRA4 LILRA5 LILRB1 LILRB2 LILRB4 LITAF LITAFD LPL LRRC19 LRRC32 LRRK2 LTA LTB LTBP1 LTF LUM LURAP1 LY9 LY96 LYN MACIR MALT1 MAP2K3 MAP2K5 MAP3K7 MAPK11 MAPK13 MAPK14 MAPK9 MAPKAPK2 MAPKBP1 MAST2 MAVS MBP MC1R MCOLN2 MDK MEFV MERTK MIF MMP12 MMP8 MOG MORC3 MUL1 MYB MYD88 N4BP1 NAIP NAV3 NCKAP1L NDFIP1 NDRG2 NFAM1 NFAT5 NFATC1 NFATC2 NFATC2IP NFATC3 NFATC4 NFKB1 NFKBIL1 NLRC3 NLRC4 NLRP1 NLRP10 NLRP12 NLRP2 NLRP2B NLRP3 NLRP6 NLRP7 NLRP9 NLRX1 NMB NMBR NMI NOD1 NOD2 NODAL NOS2 NOX1 NOX5 NPLOC4 NPTN NR1H4 NR4A3 NRROS OAS1 OAS2 OAS3 ORM1 ORM2 OSM OTUD5 OTUD7B P2RX7 PAEP PANX1 PANX2 PANX3 PARK7 PATZ1 PCSK5 PDCD1LG2 PDCD4 PDE4B PDE4D PELI1 PER1 PF4 PGLYRP1 PGLYRP2 PGLYRP3 PHB1 PIBF1 PIK3CD PIK3CG PIK3R1 PLA2G10 PLA2G1B PLA2G3 PLA2R1 PLCB1 PLCG2 PLD3 PLD4 PML PNP POLA1 POLR3A POLR3B POLR3C POLR3D POLR3F POLR3G POMC POSTN POU2AF1 POU2F2 PPARA PPM1B PPP1R11 PQBP1 PRG2 PRG3 PRKCQ PRKCZ PRKD2 PRNP PSEN1 PSG9 PTAFR PTGER4 PTGS2 PTPN11 PTPN22 PTPN6 PTPRC PTPRJ PTPRS PYCARD PYDC1 PYDC2 RAB1A RAB2B RAB7B RABGEF1 RAC1 RAD21 RAET1G RARA RASGRP1 RBM47 RBX1 REL RELA RELB RFTN1 RGCC RIGI RIOK3 RIPK1 RIPK2 RIPK3 RNF125 RNF128 RNF135 RNF216 RNF26 ROCK2 RORA RPS3 RPS6KA4 RPS6KA5 RSAD2 RUNX1 S100A13 S1PR3 SAA1 SARS1 SASH3 SCAMP5 SCGB1A1 SCIMP SCRIB SELENOK SELENOS SEMA7A SERPINB1 SERPINB7 SERPINE1 SERPINF2 SETD2 SETD4 SFTPD SIGIRR SIGLEC1 SIGLEC16 SIRPA SIRT1 SLAMF1 SLAMF6 SLAMF9 SLC11A1 SLC2A10 SLC7A5 SMAD3 SMAD4 SMAD7 SNAI2 SOCS1 SOCS5 SOD1 SORL1 SPHK1 SPHK2 SPINK7 SPN SPON2 SPTBN1 SRC SRGN SSC5D STAT1 STAT3 STAT5B STING1 STMP1 STOML2 SULF1 SULF2 SYK SYT11 TANK TBK1 TBX21 TGFB1 TGFB2 TGFB3 THBS1 TIA1 TICAM1 TICAM2 TIGIT TIRAP TLR1 TLR2 TLR3 TLR4 TLR5 TLR6 TLR7 TLR8 TLR9 TMED10 TMEM106A TMF1 TMIGD2 TMSB4X TNF TNFAIP3 TNFRSF14 TNFRSF1B TNFRSF21 TNFRSF8 TNFSF4 TNXB TOMM70 TRAF2 TRAF3 TRAF3IP3 TRAF6 TRAIP TREM1 TREM2 TREX1 TRIB2 TRIL TRIM15 TRIM16 TRIM21 TRIM27 TRIM32 TRIM38 TRIM56 TRIM6 TRIM65 TRPM4 TRPV4 TSKU TSLP TSPO TUSC2 TWIST1 TWSG1 TXK TYK2 TYROBP UBASH3A UBE2J1 UCN UFD1 UNC93B1 USP50 VSIG4 VSIR VTCN1 WNT11 WNT3A WNT5A XAF1 XBP1 XCL1 XIAP YY1 ZBTB1 ZBTB12 ZBTB17 ZBTB2 ZBTB20 ZBTB25 ZBTB26 ZBTB32 ZBTB33 ZBTB34 ZBTB35 ZBTB37 ZBTB39 ZBTB45 ZBTB49 ZBTB6 ZBTB7B ZC3H12A ZC3HAV1 ZCCHC3 ZFP36 ZFPM1 ZNF134 ZNF287 ZNF572 ZNF580 ZP3
Column: Table1.xlsx-Table_S13-Unnamed_7

Genes (5): IFNA1 IFNAR1 KLRK1 SESN2 TAB1
Column: Table1.xlsx-Table_S13-Unnamed_9

Genes (9): B2M HFE HLA-A HLA-B HLA-C HLA-E HLA-F HLA-G MR1
Column: Table1.xlsx-Table_S13-Unnamed_10

Genes (15): CD2 CD247 CD34 CD3D CD3E CD3G CD4 CD58 CD8A CSF3 CXCL8 IL17A IL3 IL6 KITLG
Column: Table1.xlsx-Table_S13-Unnamed_11

Genes (9): IL2 IL2RA IL2RB IL2RG JAK1 JAK3 PTPN2 STAT3 STAT5A
Column: Table1.xlsx-Table_S13-Unnamed_12

Genes (31): CHUK IFNA1 IFNB1 IKBKB IL1A IL1B IL1R1 IL1RAP IL1RN IL6 IRAK1 IRAK2 IRAK3 JUN MAP2K3 MAP2K6 MAP3K1 MAP3K14 MAP3K7 MAPK14 MAPK8 MYD88 NFKB1 NFKBIA RELA TAB1 TGFB1 TGFB2 TGFB3 TNF TRAF6
Column: Table1.xlsx-Table_S13-Unnamed_13

Genes (20): MAP2K1 MAP2K2 MAP2K3 MAP2K7 MAP3K4 MAP3K5 MAP3K7 MAP3K8 MAP4K1 MAP4K5 MAPK1 MAPK10 MAPK11 MAPK13 MAPK14 MAPK1IP1L MAPK3 MAPK8 MAPK9 MAPKAPK3
Column: Table1.xlsx-Table_S13-Unnamed_14

Genes (11): CHUK IKBKB IKBKG NFKB1 NFKB2 NFKBIA NFKBIB NFKBIZ REL RELA RELB
Column: Table1.xlsx-Table_S13-Unnamed_15

Genes (6): IFNG IFNGR1 IFNGR2 JAK1 JAK2 STAT1
Column: Table1.xlsx-Table_S13-Unnamed_16

Genes (21): AKT1 EIF3A EIF4A1 EIF4A2 EIF4E EIF4EBP1 EIF4G1 EIF4G2 EIF4G3 MKNK1 MTOR PDK2 PDPK1 PIK3CA PIK3R1 PPP2CA PTEN RHEB RPS6KB1 TSC1 TSC2
Column: Table1.xlsx-Table_S13-Unnamed_17

Genes (17): ALDOA ENO1 GAPDH GPI GYG1 LDHA LDHB PFKFB3 PGAM1 PGK1 PKM SLC16A1 SLC2A3 TPI1 UBB UBC UGP2
Column: Table1.xlsx-Table_S13-Unnamed_18

Genes (14): ACAA1 ACADM ACADVL ACSL5 ALDH16A1 ALDH9A1 DECR1 ECH1 ECHS1 HADHA HSD17B10 PEX16 SCP2 SLC27A2
Column: Table1.xlsx-Table_S13-Unnamed_19

Genes (91): ATP1B3 ATP2A3 ATP2B1 ATP2B4 ATP5F1A ATP5F1B ATP5F1C ATP5F1D ATP5F1E ATP5IF1 ATP5MC1 ATP5MC2 ATP5MC3 ATP5ME ATP5MF ATP5MG ATP5MJ ATP5MK ATP5PB ATP5PD ATP5PF ATP5PO ATP6AP1 ATP6AP2 ATP6V0B ATP6V0C ATP6V0D1 ATP6V0E1 ATP6V0E2 ATP6V1D ATP6V1F ATP6V1G1 ATP8B2 ATP8B4 COX16 COX17 COX4I1 COX5A COX5B COX6A1 COX6B1 COX6C COX7A2 COX7B COX7C COX8A COXFA4 CYC1 NDUFA1 NDUFA10 NDUFA11 NDUFA12 NDUFA13 NDUFA2 NDUFA3 NDUFA5 NDUFA6 NDUFAB1 NDUFAF3 NDUFAF4 NDUFAF8 NDUFB10 NDUFB11 NDUFB2 NDUFB3 NDUFB4 NDUFB6 NDUFB7 NDUFB8 NDUFB9 NDUFC1 NDUFC2 NDUFS2 NDUFS3 NDUFS5 NDUFS6 NDUFS7 NDUFS8 NDUFV1 NDUFV2 SDHA SDHB SURF1 SURF4 TCIRG1 UQCRB UQCRC1 UQCRC2 UQCRFS1 UQCRH UQCRQ
Column: Table1.xlsx-Table_S13-Unnamed_20

Genes (5): AUP1 CD200 GAPDH GNAS PI3
Column: Table1.xlsx-Table_S16-Supplementary_table_16_List_of_primers_employed_for_qPCR_in_this_study

Paper: PMC12174102 (part 2 of 2)
